Source: Rummagene, which extracts columns of genes from supplementary tables. Genes are given as human symbols even where the study used another organism, and not in the table's order.

Genes (21): AHR, BMP3, CPM, CRH, ELF3, ENTREP1, FOSL2, FOXA1, FOXA2, FOXP1, FOXP2, GRHL2, GRM8, HNF1B, HOXA1, HOXB2, KLF5, NKX2-1, PALMD, PITX2, SPOCK3
Column: ADVS-12-2406208-s002.pdf-5-EOMES

Paper: PMC12376543
